Source: Rummagene, which extracts columns of genes from supplementary tables. Genes are given as human symbols even where the study used another organism, and not in the table's order.

Genes (5): CXCL10, IFIT1, IFNB1, MX1, OAS1
Column: ugaf017_Supplemental_File.docx-1-Gene

Paper: PMC12429944
